Paper: PMC10515843
Source: Rummagene, which extracts columns of genes from supplementary tables. Genes are given as human symbols even where the study used another organism, and not in the table's order.

Column: media-1.xlsx-Table_7_Diff_loop_genes_E_v_S-Supplementary_Table_7_Genes_that_involve_significant_differential_looping_in_pediatric_primary_B_cell_CTCF_peaks_compared_to_GM12878_CTCF_peaks
Caption: using a MboI hg38 restriction fragment bed file and the HiC-Pro analysis pipeline (see **Supplementary Table 1**)
Genes (650): LCN15, TRAF2, TUBA1C, CASTOR1, MPZL1, TNP1, SLC9A1, ANKRD13D, PLPP7, ANKRD13B, PRMT8, TSPAN9, PRRT2, MYH9, FCRL5, GDPD5, ABCA3, RAPGEF3, NHEJ1, GMEB2, WDFY4, ZNF518A, TYK2, PKIG, KDM4B, XCR1, KCNA2, KSR1, RERE, B4GALT1, ASIC4, C1QTNF6, GRAP2, TBC1D21, TNNI2, WDTC1, PTPN7, ABR, ZNF114, MEOX1, SBK1, SLC39A7, ZNF282, SOST, SNX15, MAJIN, PAGR1, UST, IGF2, NFE2, NCOA7, C10orf105, DALRD3, MAP2K3, CBLC, MINK1, ALPP, CENPN, PTPRS, ERF, CDK14, SLC68A1, OCSTAMP, STAC2, FOXF1, MYO18A, FLRT1, ADSS1, CRIP2, ZMYND10, JAK1, PNMT, APOL1, PPY, HSPB1, TP53I11, GPR62, KIF13B, PPIF, RXRA, GPRC5C, SCIMP, ULBP3, GPR84, LMNA, PWWP2B, PRR5L, FADS2, RPL3, PALM, DIS3L2, SLC2A4RG, HDAC7, SLX9, DBX1, KCNJ18, PDGFB, SSTR3, NPDC1, ELL2, GOLGA6A, PLCB3, C3orf18, EMP3, SPINK4, CORO6, KLHL35, XXYLT1, PLD4, FOXL3, LONRF2, ZFP36L1, SEMA4A, HLA-DPA1, TREX1, ICAM1, DENND6B, FZD1, PLEKHG6, MYO7B, AMHR2, ABCB6, TAB2, CYB561D2, TOP3B, MYBPHL, INHA, VASN, TNIP2, CLDN9, ADAP1, MBOAT7, SLC29A1, LZTFL1, CATSPERZ, CDK3, TCF3, AFF1, AMH, SLC45A1, CUEDC2, GGA2, BEST1, ZNF398, BTG2, SHISA5, COL9A3, XKR6, FSTL3, FIMP1, TSPEAR, BTRC, GNGT2, TPM2, VASP, BTBD2, SORT1, CD81, RNF166, PSMB9, BCL3, RASGRP1, WNT1, MECR, KLC2, YPEL4, TM7SF2, ATF7IP2, EHD1, CIC, ADIPOR2, ZNF618, HMGA1, TIMM22, CTU2, HINT3, DDN, SLC23A3, COL1A1, CA12, ANXA9, TRAF4, E4F1, FBXO11, SPAG5, PRPH, TCAP, TENT5B, NUAK2, NRSN2, ARRB1, ACSF2, MYMX, DTX4, TNNT3, TEAD2, KPNA2, ITGB2, KCNJ11, TULP1, ISLR, ARHGEF40, MXRA8, TSPAN32, EIF2D, CA9, PSRC1, HNRNPL, ARHGAP22, CYRIB, THBS1, GBF1, ERCC1, TSPAN18, HOXB6, RELT, MEN1, FCAMR, IYD, NDUFAF3, ACY3, SPATA2, INCENP, SRSF5, ACY1, HEMK1, CORO7, ZNF219, TMEM51, FAM3D, STK32C, C10orf95, OR2AT4, CHRNE, TRAF6, HES1, GPR17, CNFN, USP3, LRRC26, SDC4, SMUG1, SKP1, MRPL11, CD37, MMP17, SARDH, CBX7, AFF3, PDRG1, NFKB2, ETV3L, ZCCHC24, PLXNB2, ARMC12, TNFAIP2, DNAJC22, POMT1, PFKFB4, TFAP4, RABAC1, EEF1AKMT3, UQCR11, PRDX5, FAM107A, ERFL, RIN3, SLC27A1, RBM38, PINX1, GPR132, DNAJB12, SLC34A1, PACS1, FOXN1, NDST2, COL11A2, CRACR2A, MRPS7, ADAT3, SYTL1, TMC1, DNAJB2, HINT2, RHOBTB2, TRPV2, CYP27B1, ALDOC, DNAJC11, DEDD2, EFHD2, FOXN2, SLC25A29, CAMTA1, FYCO1, MAPK9, PTPRN, ABI3, RASGRP2, CDC42BPG, ZNF574, TMEM115, INSC, ISLR2, LGALS7B, TTLL9, LPIN1, RPS6KA1, SPON2, POP4, FADS3, PARN, LRRC27, FUT8, CLDN19, TMEM107, ZBTB46, RCSD1, RPS6KA4, DKKL1, PXDC1, HMGN2, LZTR1, INF2, MRPL4, TRIB2, CHD9, COX4I1, GRM4, ENTPD2, PLXNB1, MED9, SPPL2C, PCBP4, LBX1, FKBP5, DDIT4, TH, SAMD8, TBX10, PTTG1IP, LRTM2, CD82, DUSP4, RAB1B, PFN3, RPL32, TPBGL, SGCA, FNIP1, FMNL3, HOXC4, CD9, RBPJL, EDF1, ZNF511, SPARC, SIRT2, HOXB5, TNS1, ERBB2, FBXL22, FAM111A, SYK, CLEC16A, NEU3, SUMO3, MTCH1, IHH, NME3, NEK8, SRSF4, RPL19, JAG2, KLHDC8A, PSD, NDRG2, FAM167A, ZNHIT2, CACNA1A, CDC37, PRRC2B, ACTN1, FMOD, GRB2, MAPK11, MIEN1, LENG1, FTH1, PI16, SERPING1, CNIH2, LSP1, LIPE, CRIP1, SOCS1, CTDSP2, FBXW12, NPIPB6, LHX3, TGFB1, LSMEM2, CD4, GRIN1, CHI3L2, GSDMC, PKMYT1, PLXNA3, CAMK2G, LYL1, DAND5, NT5M, NFIL3, PAM16, CCDC88B, TMEM141, PELI3, TBC1D10A, PML, FOSB, FBF1, PPP6R2, ODAD1, UBB, SNAI3, TNRC6B, CRYBA4, CHIA, POU2F2, LGMN, AVIL, RGS3, ARHGEF17, SH3BP2, HSP90AB1, SMPD3, FGFRL1, C11orf21, NTN3, SLC9A8, PLEKHF1, CTBP1, HLA-DMB, TNFRSF14, IL2RB, SLBP, ATMIN, MRGBP, SLC6A16, PSMA5, GPHA2, RAVER2, GLIS2, GPR137, PDK2, LSG1, QSOX2, ZNF594, CSNK1G2, LGALS4, FOXS1, SLC16A8, ATG2A, IRF8, TACR2, PSMB6, LGR6, LGALS9, CAPN11, NFIX, SP1, TCF7, FASN, PRPF40B, SLC39A2, UBE2G2, SUSD6, TMEM92, SLC22A11, SMIM1, AMZ2, PPP1R9B, P2RX1, CACNA2D2, APC2, PRMT7, ETV3, SLC25A19, SOX12, FBXW5, MLN, IGLL5, FAM168A, KASH5, PDGFA, MAP3K6, PIGR, LAGE3, HNRNPA1, LIMS2, MYLK2, EXOC3L4, ADAMTS15, PGAP3, FCMR, KCNA5, GPHN, CISH, PDE4A, P2RY6, GRM2, FIBP, CHIT1, MINDY1, GPR142, CD74, KCNJ12, PIP5K1C, MRTFB, RAVER1, CRTAC1, CPN2, AHNAK2, AIFM3, COG7, ZFAND5, PLD2, DHDDS, YY1, SLC48A1, MPP2, MEIKIN, AUH, VSIR, GFPT2, STK11IP, ABCC8, KCNK4, CCDC85B, ATG16L2, MAPK8IP3, ULK1, GLRX, CD276, RAC2, CCNF, KCNA3, GIMAP8, SF1, CELSR2, TRPM4, NTSR1, RINL, TMCC2, GRK2, FAM222B, ZNF706, CCDC187, YJU2B, PTGDS, PIEZO1, PAQR4, STARD3, FAT2, PYGM, KDM2A, GGTLC2, BLK, ASCL2, PPP1R1B, ATP2A3, PDLIM2, KLHL8, LEMD1, VPREB1, COL5A1, C19orf25, ONECUT3, UNC119, NR1D1, TEX264, DPYSL4, CTSD, IQSEC1, RBL2, CCDC97, CCAR2, ABHD14A-ACY1, PEBP4, TLCD3B, ALDH3B2, LCP2, TMEM198, STMN3, TMEM121, ACTR1A, SNX19, MKNK2, HK1, VDAC2, ROR2, NUP85, IER2, OPA3, SLC22A23, TRMT112, GATA4, JSRP1, BTBD17, MRPL38, SIT1, ZNF800, P3H1, SLC26A1, CTCFL, ARL2, KCNMB1, TMEM143, NUP214, MACROD1, USP5, ADA, CBX5, FBXL20, NTF3, TEDC2, BLNK, TP73, VAV2, GET4, ADAM8, ZNF775, PGLS, NAV2, GPR162, ADARB1, RASSF5, FBRSL1, COPZ1, EVPL, MRPL23, GALNT9, CDCA3, YWHAZ, NEIL2, LCN12, FCHSD2, PPP1R14C, KIF19, R3HCC1L
